Gene lists read by software from the paper's tables and supplementary files (Rummagene). Names were converted to human gene symbols, whatever the organism studied; row order is not kept.

Genes (5): DCX LBR PC SLC25A3 TEAD1
Column: 12893_2024_Article_2757.nxml-Table_1-Type_of_cancer

Paper: PMC11776240
